Gene lists read by software from the paper's tables and supplementary files (Rummagene). Names were converted to human gene symbols, whatever the organism studied; row order is not kept.

Genes (31): ABCC2, BRSK1, CNN1, CRACR2B, DENND2B, DKK3, DNM2, EIF4G2, FHL2, GALNT18, GOT1, KCNC1, KCNQ1, LDHA, LSP1, MICAL2, NAP1L4, NRIP3, PHLDA1, RRAS, SLC25A22, SLC67A1, SPTY2D1, SYT8, TEAD1, TNNI2, TOLLIP, TSPAN4, USH1C, USP47, VCL
Column: 41598_2021_86176_MOESM5_ESM.xlsx-wb_females_supplementary-Unnamed_9
Caption: markers exceeded the suggestive threshold in female birds and are listed in Supplementary Table **S5**  Supplementary Information 5

Genes (8): BRSK1, CTSD, DPY19L3, LSP1, NIN, OSBPL5, SYT8, USH1C
Column: 41598_2021_86176_MOESM7_ESM.xlsx-ws_all_supplementary-Unnamed_9
Caption: significant and 8 suggestive were associated with white striping score (Fig. 2; Supplementary Table **S7**)  Supplementary Information 7

Genes (47): ABCC2, ACTN4, ATG16L1, BRSK1, CALCA, CC2D2A, CNN1, CRACR2B, CTSD, DENND2B, DKK3, DNM2, ELOF1, FOXJ1, FRMD5, GALNT18, GOT1, GPR142, HRAS, IGF1R, KCNC1, KCNQ1, LCOR, LSP1, MICAL2, MYOD1, NFIX, NRIP3, PARVA, PGLS, PIK3C2A, PSMA1, RORA, RPP30, RPS13, RPS16, SBF2, SLC25A22, SLC67A1, SMARCA4, SYT8, TNNI2, TNNT3, TOLLIP, TSPAN4, USH1C, USP47
Column: 41598_2021_86176_MOESM4_ESM.xlsx-Table_S2-Unnamed_9
Caption: 71 SNPs that were suggestively associated with wooden breast score (Fig. 1; Supplementary Table **S4**)  Supplementary Information 4

Paper: PMC7990949
